Source: Rummagene, which extracts columns of genes from supplementary tables. Genes are given as human symbols even where the study used another organism, and not in the table's order.

Genes (9): BAX BCL2 CAT GAPDH GPX4 SIRT1 SOD1 SOD2 TP53
Column: v1.xml-Table_3-Genes

Paper: PMC13566820
